Paper: PMC5071887 (part 11 of 12)
Gene lists read by software from the paper's tables and supplementary files (Rummagene). Names were converted to human gene symbols, whatever the organism studied; row order is not kept.

Column: srep35270-s5.xls-pancreas_0_2_hESC-Gene
Caption: Supplementary Table 1-4
Genes (1518): HMGN2 NLE1 TSSC4 AZI2 RFWD3 TBC1D8 KIAA0319L APOA4 ZMYND10 RYR1 IL33 CYP2A6 FAM120A GGNBP2 HSDL1 DFFB CD93 ZNF420 ZNF853 TUT1 FCGBP MRGPRE UBR2 FAM194C PKLR CYBA SPEN RAB3A DARS1 NCAPH DCTN5 FCGR2A LMBR1 PTPN22 LAD1 ELAPOR1 AMIGO1 MRPL54 SALL4 SLC7A9 RPS8 SNRPC GRHL3 EDN2 HOXC12 GPR45 PNPLA6 MLST8 RCOR2 TEKT4 PRR5L FBXO28 SGO2 DCST2 GNAI3 DNAH14 MYL9 LMX1B OR5I1 HS3ST4 MTF2 CLCF1 OR52W1 PUS7 RTL6 C1QA PHF2 RCOR3 KNTC1 MORF4L1 STRN SYNGAP1 MUC16 CCNP NBPF10 DCST1 SLC35F3 PLEKHG2 GSTM2 RAP1GAP RHO TOM1L2 TRNAU1AP GKN1 SPATS1 CRYBG2 ZBTB25 FYB2 PINK1 SRGAP2 ZNF181 IKBKE UBQLN1 KAT2B SHD HSPB7 PLEKHN1 RIMS1 ZNF318 GATAD2B NUFIP2 GGA1 ASPN PGLYRP3 PACSIN2 COL6A6 TMEFF1 DARS2 NEMP2 DLX3 HJV ZNF263 IFI30 SEPTIN12 CELSR2 NKAPL TMEM11 PLEKHG5 ZBTB40 CLEC4G FAM151A ZHX3 ZDHHC18 ZNF709 KAZN MAN1A2 EEFSEC ERCC6L2 ARHGEF7 AQP10 TALDO1 GPS2 CELA2B SH2D5 MUC5AC SRL H6PD EFCAB6 PIK3C2B KLC2 PRPS1 NOTO ZNF683 A2M ZNF558 FGR TMEM132C XYLB ALDH6A1 PLEKHH3 PTCH2 SGSM3 DOCK7 IL21R TMEM240 MED1 KRT17 KHSRP STXBP5L GCNT7 AQP8 ZNF691 CTSF RBM19 HSD17B1 TIPE1 KRT73 CBY1 AZGP1 EPHB2 ZNF484 SAXO1 DDI2 RNF223 STX5 SRARP ADAM15 OR2C1 PEX6 ZNF253 ZNF30 NEDD9 ZBTB17 TRIM22 RHOT1 BCL2L11 VPS13D ISG15 VAMP3 VAV1 A4GALT FBXL2 ZBTB11 ALDH8A1 ZNF492 CLCNKA TAF10 CNOT10 EGLN1 PRODH2 CD164L2 TMUB2 MFSD2A CNR2 PLA2G2F C2orf69 GRM2 PTPN3 PGK2 ATM ZWILCH ABCA3 OGG1 ZKSCAN2 WARS2 TRIT1 RNF2 HEYL ST6GAL2 NXNL2 SPMAP1 NFKBIB ODAD3 TMEM239 GOLPH3L SYNRG ALCAM PHC2 SPATA17 ARHGAP29 HRCT1 LSAMP GUK1 CYB5R3 MAGI1 GGN HRNR OR51I1 EPS8L2 FAAP24 OXTR ZNF486 MAP7D1 ZNF689 PSIP1 KDM4B KPRP DZIP3 PNPLA7 ADAMTSL3 FBXO44 KBTBD11 TMCO4 IRS2 SLC1A1 PRDM7 NIT1 COPS7B SUPT7L BMP8B MOB2 SCP2 CCL3 TMEM184A CSTF3 MPHOSPH10 RPL11 CSPG5 YTHDF2 NPRL2 SLC46A2 FAM90A1 IQSEC1 TXN2 TRIM45 MTAP MYOD1 NUMBL CPNE4 MOBP WRAP73 OR52D1 ACOT11 KRT222 C22orf23 DDX59 ACSM3 FBLN7 MYO18A SYCP1 SYTL1 EBNA1BP2 NPW SLC6A17 H2AC25 HAP1 MAN1C1 SPC24 MBNL2 ZNF567 OR10T2 SNX4 PCDHA4 KIAA0753 MAGEC2 ZNF687 LCE3D DSCAML1 C1orf210 IZUMO3 MAP4K1 FOXD2 LANCL1 SPATS2 DNAAF8 ASTE1 SCN4B SARS2 ISYNA1 AARS2 ZNF385C ITIH1 FH KRTAP4-8 NFIC IL22RA1 ZBTB7B TMEM222 ZNF442 ANKRD30B ZNF121 VWA5B1 UBIAD1 SKOR1 USP6 OPRD1 SYDE2 KPLCE KIF17 NR1I2 PCDHA7 RBM33 GTPBP8 OAZ3 NAA40 PKP3 CEP164 SBK1 CUL7 ESYT2 PCP2 ARHGAP12 SLITRK1 TEF TSEN2 KLF12 KDELR3 EEF1A1 ARHGAP45 PIF1 RHOC ANGPTL7 CHI3L2 IPPK MRPL45 OVGP1 PRKACG POGZ DBNDD1 RAPH1 MITF ATP6V1C2 LDHD EFNA1 PITHD1 RHPN2 PRRT3 ZNF136 RCC2 AAGAB FILIP1L NHLH1 TRIM6 INSL6 BNC2 ACO2 RPS13 PLXNC1 MAN2B1 WDR5B LSP1 MAP3K6 KIF12 MCM3AP TAGLN FLRT1 AHCYL1 SNTA1 KIF14 LDLRAP1 APPL2 LST1 ADCY1 TADA2A TMIGD2 DRD4 PAK4 ECRG4 NSUN3 EIF2B3 C1orf122 SCG3 ARMH1 HMGCL SELENON S100A12 DLG2 MUC17 RANBP6 TMEM39A SCYL3 PLXNB2 CRTC2 SLC22A2 PIM3 NXNL1 ANKRD13A LPGAT1 KCTD7 EPHX1 DPF1 ABCA13 LCE3E ATXN7L2 ATP2C1 PLA2G7 ZNF436 LDB2 TIMP3 TBXT KEAP1 RALGPS2 RPP21 ACP1 TCHH TAF15 PPP1R14A SPAG9 NAV3 ZBED2 PCDHA10 ZBTB48 HTR2B TNFRSF4 ACSBG1 ACER3 OR52E2 WDTC1 YBX1 TRPM7 ENTPD3 EGFL8 OR52N4 FANCE EIF4ENIF1 SNRPE CTDSPL ATG4C PLA2G6 METTL6 PXDN BFSP2 PRPF38B NLRC3 CEP104 VHL FAM227A TCHHL1 NAGK NRXN2 CHTOP GLCE EXT2 HBS1L RPP40 HYAL3 KRT32 SLAMF6 PSMD3 LELP1 RBM8A MACF1 VPS16 ASH1L OR4C16 C16orf96 SPTA1 PTPN11 B4GALT5 PROS1 RBBP6 OR6N2 NGEF MAD2L2 AIP MFSD6 SYNE1 TXNDC8 SPEG CDYL GJA9 SERGEF ARMC6 PCDHA9 KRI1 CLIC4 RASAL1 CORO6 TPP1 RAN DENND1B C1orf167 ABCA7 KRT36 OR52N1 FLAD1 ACTL7A BICDL2 CDA OR8H3 LDLRAD3 TAP1 LAS1L ENAH APBA1 ZNF80 ARPC5 RNH1 KCNN1 BCAR3 C9orf152 NFKBIE MYLK2 BSPRY SERPINC1 LINGO4 HDAC11 UBA5 SLC20A1 ZBED4 CDK11A JAML HECW2 ERLEC1 TAF11 TAF8 RIMS3 PRSS50 PVALB SLC6A20 WSCD1 GDI1 SLC43A2 CSMD2 ZNF557 TIPRL SSBP4 TGFBR1 TEX55 FFAR3 NKX2-4 DENR ZNF562 OR13J1 SLC22A6 POLR3H HGD KCNA2 TMEM184B FMO3 SEC61B OR12D2 SLC35A5 NDRG3 NBL1 TLCD1 RGL3 RNF7 PAX7 NAT8 CD1B MCM2 EFNB2 SCNN1D ECE1 LRRC38 SLC5A6 SPATA6 MRPS5 PKP1 PYGO2 TMEM109 TIMMDC1 RPL7L1 CCDC27 RGS3 HLA-DQB2 MRPL17 OR5L1 ZDHHC17 KLF15 NSUN5 ISCA1 DNAJC7 EPS15 SYT2 LRRC47 LYST MTMR2 OMG DCAF8 C16orf86 HHATL NT5M LPA TCEANC2 TNFRSF14 XPO5 ANKFY1 CASP12 C1orf159 NBPF14 PTPN7 ANGPT2 IBA57 CAMSAP3 USP7 ELAVL3 IFT74 ANP32E EPHX4 STIL LCMT1 SETD5 TSEN15 TMEM50A AAK1 FHIP1B ADAR CPT2 KPNA6 GNL2 EYS SACK1G FBXO15 CENPN ITPR1 NPHP3 TGFBR2 MNMIP1 CD44 PEPD KRT39 LGALS13 ITPRID2 DIPK1A TRIM17 YY1AP1 RFPL3 TMEM59L SULT4A1 KIAA1614 MUC2 TTC12 MASP2 TTN SUSD5 PAK5 TDRD6 OR10K1 APOBEC4 LPAR2 CTNNB1 CPA4 KRTAP9-9 ATP2B2 APOA5 WDR87 ZNF536 ACOT7 MACROD1 TRIM50 RAB3D VWC2 PCSK9 CYP2J2 IGSF1 UBR4 RBM15B OGFR PCYOX1 LRRC3B ERBB4 UBAP2L CDC14B PRSS3 AGBL1 RHEX LRRC52 REXO2 SLC2A1 SHC1 MINK1 ENO1 IER5 OR2B6 MPL EBF1 TRIM11 KRT24 PTX4 PDZRN3 FBXO5 TOP6BL SPINK4 SHQ1 CDKN2A ANKRD60 SLITRK5 CYP4X1 TSPAN16 C1orf174 PHLDA1 FAM76B MBD3 DCLRE1C ZFP37 GABRD BACE1 MIIP ITGA9 CDC42BPA HAO2 ESRRG NNMT TYW3 FBXO6 TAS1R3 GLYR1 DCLRE1B OR13C4 SLC22A7 DMRTA2 CACNA2D1 RPL22 TMEM40 RDH8 SMPDL3B SNRNP40 COLEC11 MMACHC MED29 C1orf50 DTX1 IGSF21 HOMER3 EIF2B4 LRRC56 ZNF844 PER1 CCDC62 FLG SFXN5 HGF PGM5 RAB3B PRR23E TPH1 DCAF12 CENPT DMAP1 PGM1 ACLY CAPN2 TRMT1L GNAS SYNC MMP28 CELF6 COPA RUSC1 ZNF100 FNBP1L PIP5K1C UBE4B TRH CELA3A NMNAT2 CENPF PSMC4 PEF1 PRPF38A UHRF2 PPP2R5A RBBP5 AP3D1 DYNC2H1 HCN3 ARHGAP33 USH2A TIMP4 ANKS1B ARHGAP17 RPTN TMEM132B ELL ISLR2 OR6A2 ATXN7 EFCAB5 NCKAP5 CDC73 FADD ARHGEF16 RSRC2 NOL10 KRT25 PADI1 SPCS2 NGF CCR4 ZNF684 PTGDS AGER LRIF1 ATP13A2 TPD52L3 HMGB4 CLPS TRIM33 YAP1 SMAD3 MS4A5 CDK15 IL36A ACAP3 TMEM231 OR8I2 PHTF1 PROKR2 VEZT CCDC150 RNF34 FLVCR1 CDCP2 MAP3K4 SLC4A7 ANKRD18B SPMIP6 CYLC2 ATP8B4 SEC11A KRTAP3-1 DNAJC16 AIPL1 TESK2 FADS2 TMEM107 EYA3 CCDC134 TAS1R1 ADGRB3 OR51B4 ZFP36 TBX20 MYH2 CLK2 ZFP14 ADCY5 PLA2G2A ZNF500 ZNRF1 HNRNPM CCL11 OR51M1 ZNF510 NMRK1 SMAP1 CLEC4M SNX17 CA14 ZNF302 CCDC30 OBSCN IL17REL SH3BGRL3 HMCN1 CLSTN1 RHOU SLC22A14 CAMTA1 IVL CTSD SLC38A3 ZNF793 FAR1 LUZP1 SLC30A1 FKBP8 APRT OR5M8 APOB CD200 ARIH2 POU2AF1 STK17A ORC4 PKDREJ CSTPP1 ELOVL1 DNAH9 SLC6A6 NFKBID SEBOX ARHGEF10L CSDC2 SFN MPZ PDIK1L CALCB TBX3 EGR4 RPA2 SGIP1 ZNF791 WNT7B SLC25A42 NAA35 PABIR1 HSPG2 TNFRSF18 ARF1 FAM43B SCUBE1 KCNC4 TNPO2 MVD ANXA1 TMEM106A IRF2BP2 COL16A1 LONRF2 SF3B4 FNDC1 FAM174C OR51Q1 TMEM221 IRAK1BP1 ANO9 KCNV2 GTF2F1 CIMAP2 IL36RN ID1 ZNF737 PLCH2 TRAPPC3 ZNF334 GPD1 CNKSR1 VTCN1 FAAH APOBR KRTAP5-4 HRH1 AOC2 ACVR2B PMEPA1 SPATS2L OR1F1 TMEM182 KRTAP1-5 CHD5 TIGIT ADM2 NUDT8 MYO1D NSRP1 TMEM43 GOLM1 MYOCD CAPNS1 ZMYM6 CADM2 FBXL19 SEPTIN1 B3GNT3 PUM3 MORN1 PANK4 TMCC1 CDC27 NCAPH2 IGF1R ALOX12 LHX1 SERAC1 CHRM3 TMEM215 SYT6 MEGF6 SHKBP1 DLK2 GMEB1 TNFAIP6 CENPO NRAS ARRDC1 ZNF146 SLC35B2 KANK4 KIRREL2 SH3GL3 SESTD1 HIGD1A TBC1D15 SLC25A23 CIP2A B4GALNT4 RGS9BP PTPDC1 AGPAT3 HSP90AB1 STK40 AIM2 CACNA1H STUM KDM1A ELF3 TPM3 TYMP YPEL4 DDX20 CLCN6 LRRC8C OR6P1 TRIM34 SLC2A5 DPEP2 PTPRT NPFF C3 GPSM2 FAT3 ABCA12 STPG1 HECTD3 EPB41 SIGMAR1 CELSR3 CRYGN ZNF568 IL12RB1 CCDC18 CREB3L4 E2F7 COPS3 CACNA1I C20orf141 KRTAP4-2 PCDHA3 PHF12 RABEP2 ADAMTSL1 TRIM27 TPO TNFRSF25 KRTDAP FANCA VANGL1 C1orf87 LCE2B APLF TUBG1 LIN9 BAG1 OR51B5 UXS1 SCGB1D1 GLG1 NAPB TMEM51 SFPQ KDM5B RAD51D APOM MORC4 GBP3 STX12 SLC1A2 SPATA21 ATXN2 GPR137 ATP6V0B PLK5 ZNF200 ZNF462 LIN28A EOMES GRIN1 KLHL9 NAGLU POFUT2 STX2 SULT1C3 CRTC1 UBAP2 TM6SF2 XIRP2 GRM6 FREM1 UBXN6 PLCB3 MUC5B TSSK6 OR1M1 CEMIP2 MAP3K1 MFN2 ALDOB SEC14L5 KCNJ12 HERC6 BECN1 PLA1A GMIP MPPED1 CNTN4 ZSWIM5 KRTAP10-12 DYNLT4 FBXO42 HBE1 EPHA2 S1PR5 OR10Z1 ZMYM4 KLF4 ISX CACNA2D2 NAGPA NINJ1 SLC71A2 FCER1A CCS HS3ST2 RRAS2 SZT2 S100A9 TRAFD1 TTC22 ABCA4 LEUTX AKAP19 CAT CD101 ATCAY CEND1 EN2 F5 STT3B THEM5 MIA3 ALX3 OSBPL11 PABPC1L CCDC43 LRIG2 CLIP3 NR0B2 SNIP1 PCCA ARID1A PEX10 MAGI3 NPHP4 RNF208 LTBP4 SLC6A9 ADGRD1 USP28 BMP10 PSMD8 FRS3 RPL31 GRAMD1A EEF2K EXOC6B TCIRG1 TMED8 CSNK1G1 DDX19B KCND3 CAPN8 BBX KDM4E SBSN SPICE1 KHDRBS1 MYL10 MUC1 SUSD3 KRTAP9-7 ELAVL1 ATP1A2 SHE TOX TMEM63A REV1 SPRED3 HPCAL1 ACTG2 NID1 SLC30A2 PADI4 GTF2E1 OLFML1 SESN2 CDH4 S100A7A TPSG1 PYHIN1 RASSF7 TEKT3 RUNX3 RECK MON1A SCN10A RRP8 TNFRSF9 DNAJC13 SLC30A3 NTHL1 RPRD2 SLC16A14 SLC22A24 DEF6 GDF1 GPA33 PRR16 KBTBD3 ZW10 ZNF429 STK17B PDE1A DAP3 THBS3 SCNM1 METTL18 LINS1 LRTOMT ONECUT3 RIMBP2 MMP17 ABHD10 ELL3 SF3A3 LSM12 RNF185 VANGL2 CD86 ZNF624 CORO7 DNAJC6 TMEM158 CCDC17 RFK RERE PLEKHM2 GPR108 CLN5 FKBP15 GPATCH3 FTCD FCHO1 SLFN13 RER1 SELENOF IPO9 VPS35L BORCS8 AUNIP USP45 NR2C2 TRIP10 TEX9 OR52N2 FATE1 TFG ARID5A SPRED2 ELOA SNRPG SLC67A2 ZAN ZNF529 PCDHA6 HP1BP3 OXSR1 CNTN2 AADACL4 MPST ACER2 ELK3 TNF TREX1 ADAMTS19 ATG3 RPN1 MACO1 RAD23B WDR88 PAAF1 RAC2 ARL6IP1 CYP4B1 FGF4 DFFA LRIT1 PLK1 TREM2 ESPN TTF2 DYSF UNC5D RBM4B LCK ZNF710 PADI3 ANKRD34A RAD54L2 ACP3 DRD2 ZNF569 DHX30 OGFOD2 PIK3R3 SCUBE3 APLP1 SETMAR CSF1 PPP1CA DNAJB8 GLIS1 POLR3GL OR2S2 PAXX OR7G3 ANAPC1 CDK1 COL5A3 CACNA1S OR6N1 PPP2R5D YIPF1 HNRNPL RPAP2 ITPRIPL2 RALGAPB MED13L LRRN4CL ANKRD65 ADIPOR1 H3-4 SLC7A5 MRPL33 TBC1D3 PRDM16 DRC4 DTX3L TXNIP PRPF4 ATP2B4 CENPP WDR47 ACSM1 TMEM234 TNFRSF8 INPP5B TOE1 HEMGN GSDMA RNF19B WDR62 SPTBN4 ABCA2 CLEC16A MSANTD3 LBR LARGE1 RDX BTLA CFHR5 MOV10 ZNF527 APCDD1L TSGA10IP CACNB1 GSK3B PATZ1 CSNK1E PLCD1 KRT31 MRPL37 SERF2 CHI3L1 MUSK EXTL1 POC1B FXYD1 ZNF729 EIF3L ODAD4 PHLDB2 LAX1 OR7D2 CNN1 SH2B3 STX19 DNM2 CISH PIK3R2 ZNF644 C1orf146 TMEM8B BTN3A1 SHANK2 FOXC2 FDPS ROR2 NUP133 GKAP1 ELOVL5 TTC39A RNF123 GLB1 DHRS3 LEFTY2 HLA-G KREMEN2 TRIP11 EIF4G2 GTF3C2 SLC16A4 TIA1 RBM4 OR9G4 LRIT2 NR4A2 CLSPN DIXDC1 CNTNAP3B GNG3 SPINK8 ZNF540 TMEM54 AADACL3 FUT7 ZNF730 TPR ZNF780A ARFGAP2 FANCF ATP1A4 KCNA10 LYRM1 AQP7 NOTCH4 DENND2C INTS7 ZNF85 SHB SF3A2 ADGRV1 RAMP2 TMC7 MEI1 PODN ZNF697 FMNL1 TRAK1 ZNF875 GJC2 HLA-DQB1 DDX50 SPATA31F1 QNG1 TUBGCP3 ATXN10 WDR77 ILDR1 ZNF20 KARS1 H3-5 SPAG17 TMOD4 PLK3 RYR2 LRRC42 PDCD2L PEX14 RPL10A NR1D1 ILF3 BHLHE40 EIF4G3 ANGPTL8 PDZD9

Column: srep35270-s5.xls-parathyroid_0_4_IMR90-Gene
Caption: Supplementary Table 1-4
Genes (70): THUMPD1 GRIA4 B3GALT2 TBC1D8 WHAMM RHBG CCP110 IMPG2 PDILT SLC25A46 CHL1 POT1 HSDL1 CD164 CHD1 KIF5C AVPR1B PAQR3 ZNF638 KLHL25 CMYA5 FAT1 PEX12 RGS12 PKHD1 PDE3A C22orf42 RRM2 ALG10 ZNF569 DNAH8 OXCT1 FOXF1 SYNE1 EIF4G1 DYNC2H1 NT5E COL3A1 ZNF366 GPM6A HMGXB3 SF3B3 TNFRSF21 SPIRE2 ALMS1 TPO MAPK6 PTPRE UNC5B ZNF354A PRPH2 LYSMD3 SCUBE3 SCUBE1 CPLANE1 ZBTB32 ZWILCH GRIP1 TLR10 LYST NTRK1 CTSE PIGW PLXNA4 FEZ2 TAS2R13 PDE11A RTP1 PLCG2 CDK15

Column: srep35270-s5.xls-parathyroid_0_2_hESC-Gene
Caption: Supplementary Table 1-4
Genes (39): LYST CTSE PDE11A MAPK6 TPO DYNC2H1 EIF4G1 KLHL25 ZBTB32 CD6 PEX12 ZCCHC14 ZFC3H1 NEB SCUBE1 NT5E C22orf42 PLCG2 RTP1 CYP4A11 PRPH2 ATAD5 ZNF569 RRM2 RBBP6 ATP2B1 AVPR1B WHAMM HNRNPM ZWILCH ZFYVE9 CDK15 TBC1D8 SPIRE2 PIGW DNAH8 TTN MYH13 HSDL1

Column: srep35270-s5.xls-salivary_gland_0_6_IMR90-Gene
Caption: Supplementary Table 1-4
Genes (152): GLB1L RPAP2 TPP1 FUT6 LRP1B ITPRID2 SLC16A4 AKAP9 FOXP2 RGSL1 FAM161B PODN PLCB4 IL17A TLN1 EHF NRCAM FOXK1 IRF7 SMC1A INVS TP53 TXNIP RNF111 TDRD9 HSPG2 POT1 AGBL4 H2AC16 ANO2 ERRFI1 TRPV5 MELK FMNL1 ZNF507 KHDRBS1 ANK1 INSRR COL7A1 PAPPA2 PRKG1 CALCR SAFB RNF38 SEMA3G ZNF804A FILIP1 AFDN DNAH11 BRD1 H1-4 TBC1D5 RIT1 SLC25A24 JMJD1C MYB SPEN RLIM LRRC7 CDKN2A C6orf62 SCN10A KLHDC7A GCN1 ANKS4B MYT1 HCRTR2 RIMBP2 CLCA2 TFAP2A ZBTB16 NRAS RETREG2 DTX4 ZNF16 WARS2 FILIP1L SYNE1 DHX9 CHI3L1 CHST5 UHRF1 ACTB FRS3 PLXNB1 GEMIN5 CPA4 CSMD2 TNPO3 NTNG1 TRIM36 IQGAP2 MED12 SF3A3 POGK NUP210L TBXAS1 EP300 SLC5A9 DNAH5 CHRND PKHD1 FOXJ3 TRIM31 THSD7A SCN11A CEP97 CUX1 ENC1 FSD1 SP100 DIRAS3 VWA5B1 AFF2 COL6A6 RAB3GAP2 MYCN TRIM39 LMLN ELAPOR2 ADSS2 TANC1 ZNF555 ATN1 SLC9A4 PLCZ1 CREBBP FAM174C MGAT4C KRT84 EGFR ACVR1B INTS4 ZNF792 STXBP3 UBE3B PTPRJ EPPK1 FBN1 PCDHA2 LRWD1 TTLL10 MRPL24 MBD5 OR10A2 NFIB OGN NDUFS3 ARID1A ESRP1 STX12 DYSF

Column: srep35270-s5.xls-salivary_gland_0_1_hESC-Gene
Caption: Supplementary Table 1-4
Genes (114): AGPAT4 OR10A2 IRF7 BNIP5 TOM1L2 COL7A1 POLDIP3 CUL9 ITIH3 PHF2 RSBN1 TMEM63A KRT4 NLRC3 LHFPL4 MELK STAT3 CSMD2 ZBTB16 OBSCN SLC16A4 CHRND RNPEP ACVR1B ZNF462 DYSF NUP210L HNRNPK SPEN COL6A6 PLA2G6 CA14 ZNF681 FAM174C ITGA4 ITPRID2 RSPH3 SLC9A4 MUC16 RPAP2 DYNC1LI1 RNF38 FLG CREBBP KIAA0319L GRIK3 OR13C4 ACOX2 TTN RNF40 KLHL31 PSMB9 CD22 ABCA7 ANO2 OR6K3 TLN1 PLA2G2C CTCF DNAJC12 TTL RYR2 HSPG2 SGPL1 ACD TPP1 ARID1A OGN C1orf50 CACNA1D CDKN2A CASZ1 DIRAS3 ATP2B4 ADCY10 SCN11A PLXNB1 AGBL4 FSD1 FILIP1L INVS CEP97 CELSR3 CADM2 MAGI1 PIGO SF3A3 APOA2 SLC15A5 VWA5B1 EP300 TXNIP PODN IL17A SUPT5H CHI3L1 SLC66A1 SZT2 KLHL12 C4BPA PTPDC1 SCN10A WDR87 MON1A THAP3 C6orf62 ADGRL4 RYR1 BRD1 WARS2 KLHDC7A FOXJ3 OR13D1 ZNF844

Column: srep35270-s5.xls-small_intestine_0_1_IMR90-Gene
Caption: Supplementary Table 1-4
Genes (34): CHGA ABHD14A HAGHL ZBTB40 RASA4 FOXD4L3 SACK1C NFASC ATP6V1D C1orf174 FABP3 DPH2 MYOM3 SIPA1L1 C1R ACY1 AGRN MRPL37 NBPF15 PAN2 MACF1 VHL ZBTB38 NRAS CLEC18A FLG MYSM1 NVL ARHGEF2 SRCAP TNP2 EGFR AQP7 CDK5RAP1

Column: srep35270-s5.xls-small_intestine_0_6_hESC-Gene
Caption: Supplementary Table 1-4
Genes (22): DHRS7B PIK3C2A GPR152 AGRN ACY1 ZBTB40 AQP7 FABP3 FOXD4L3 ABHD14A ERBB2 DPH2 NBPF15 FLG C1orf174 MACF1 NUP133 NRAS GNAT2 MYOM3 TAF5L NVL

Column: srep35270-s5.xls-soft_tissue_0_2_IMR90-Gene
Caption: Supplementary Table 1-4
Genes (491): TJP2 LRP1B OR2AG2 TTLL12 KLKB1 ZBED8L TAAR8 NBEAL2 TSNAXIP1 CST5 KIF21A PTPN5 EIF4G3 CCAR1 PENK ZEB2 MDGA1 LRRC15 KBTBD8 IGSF1 HAUS6 ECSIT SLC25A47 NLGN2 DHX57 MYO1G MLANA COL6A3 MICAL2 GIMAP8 PNPLA7 ZNF564 STMN2 EML5 ABCA7 IZUMO4 GAS7 TMEM267 KMT2D FYCO1 PGA3 CYP1A1 KLHL20 SYNE2 GDA SMARCC2 PDGFRA CAPN5 OR51T1 SCN7A EPHA6 FCRL1 SIK2 ASH1L IFNGR1 C1orf74 ATAT1 DNAJC3 HEXB ZIC1 TLE1 USP7 OGDHL RRP8 TSSK6 MMP25 RCN1 GRK6 ZP4 DNAH3 SHFL OASL VARS2 GCNT1 CEP97 CLCA1 ZNF142 ABT1 SLC15A5 IL33R ZFR2 DEPDC4 KCNJ3 DNAJC4 CDH9 SLC22A24 OR10K2 ZFAND2B UNC13C DAGLB NOS1 TMEM201 PON1 ASPN ASB15 TES DCAF12L1 UNC80 CLEC4F RDH12 RAB34 DEPDC5 ABCA13 SPDEF CALCA SMARCD1 SLC3A1 ABCA2 ZBTB39 RFX7 DNAH7 BRPF3 UGT1A4 EYA4 ARSB OR10R2 NPY5R TAOK2 FAT2 LRP5 GPATCH2 TOM1 GCM1 SNRPA1 PHLPP1 CCT2 ITIH5 ZMYND19 KCNA6 DRC9 VCAN KDM6B GDI1 COPE SPATA31G1 HIBCH FAM8A1 CCDC190 RSAD1 RYR1 CACNA1G TMPO APBA1 DHX30 ZYG11A KIAA0319 ANKRD24 MS4A14 PRKN DSG2 TMEM204 KIF26B TRAF7 ZFP37 PDE3A OR4C15 SHB ADGRV1 OR51G1 OR10AD1 RAB5C USP24 SMARCA5 RDX H2BC14 PCMTD1 LGI4 PTPRZ1 PCDH10 POLD3 POU3F4 XAF1 GNA11 SCN1B OR4P4 TMEM109 CNTNAP5 CR2 POR HOXC12 STAB2 PIF1 FLG2 DNM1L TNRC6A VWC2L AKT1 CSMD2 RTP3 NDUFS5 ZNF429 CCT7 DLX3 ADAM11 HYDIN SHANK3 GOLGA5 SEL1L LCE1F EDA2R CFAP251 SLC4A11 EFNA4 ASXL3 DGLUCY OR51G2 FCGBP ERG28 CGGBP1 TBKBP1 SBNO2 POC5 ZNF516 KRT35 CDYL2 H1-6 ASZ1 PRTN3 RHPN2 TUBGCP6 ANKRD20A1 CGREF1 USP40 ZDBF2 ZNF662 IFT70A CHRM1 ZBTB32 KIF2C CFAP95 TNNT3 COL9A3 TOM1L1 IQGAP3 MYH10 PARP14 F2RL2 PGM2 ALOX5 MYH13 PKHD1 PACSIN2 APC2 KCND2 DHX37 FBLN5 GALNT3 EXTL3 NCOR1 KIAA1755 FLG FSAF1 TRPM8 MAML1 SLC8A1 ANK3 KATNA1 PELO KCNA3 CHI3L1 EYS GRID2 PBLD COL15A1 CPD TMPRSS6 MUC16 CDK7 SLITRK6 BTN1A1 MRS2 DNAH8 MAP4K2 PROKR1 RPH3A SLC41A3 PCDHA12 SRGAP3 DZIP1L DEUP1 B3GNT3 ZNF827 CCDC121 PAQR7 ATP1A4 RELN HLA-DOA KCNH1 SART3 ZNF594 EIF4G1 EZH2 TBX6 DOT1L PLEKHH1 GRIA1 WHRN PLD1 TNFSF9 PCDH7 PYROXD1 FAM133A STX6 CACNA1H KDM2B DNAI4 DYRK4 OR2A14 IQCB1 TLN1 UHMK1 PLAT GRHL3 UBE4B SCN1A RGL3 SLC8A3 DCLK3 MYO15A DYNC1H1 PPP2R5E ZNF177 ANKHD1-EIF4EBP3 NKX1-1 PCNX2 PRAM1 ESR2 GPI NPRL2 MYT1 C19orf38 TCF20 KEAP1 ZXDC DEAF1 CCDC71 AHR SEC31B FLCN TMEM161A DZIP1 C1orf210 SKI FLNC L1TD1 FAT1 SCNN1G GLOD4 KDM4B NR3C1 NXPH1 SIX6 ALOX15 DYNC2LI1 NXPH2 COL12A1 C1orf94 DMD CSPG4 PRKCE ERCC6 CREBBP FAM161B NPBWR2 MOXD1 ZFP30 TP53 NAA50 MYOD1 PELI1 OR6V1 ZNF426 BLTP2 OR1A2 ASB2 KIF24 GGA1 LAMA2 MAP7 INTS4 IFNA2 MMP13 RGS18 IL20RB ZNF729 RASAL2 RNF182 FAM171B RPH3AL RESP18 PDE6A TRIP12 PLA2G7 FBXO36 GRK4 AFDN DNAJC11 NUP98 ZNF425 ADCY9 EPS8L2 PIGC C11orf24 PIK3CB NAA40 MTMR11 WDR87 C3 LRRIQ3 RFX2 PREPL UTP4 KEL FKBP8 SUSD1 TAF1L ARFGAP2 ASXL1 GCOM1 MVP XYLB UMPS ITPR3 ASCL1 CARTPT ZNF80 AKR1C3 MGAT4B GNE HPSE KALRN NCAN CP NEBL RHPN1 KRT28 SF3B4 SCRIB ADAMTS20 TCF7L1 CDH6 SUCLG1 AUP1 LIPH PPL KIT MYH3 LRRN4 FYB2 PTPDC1 SPATA7 LARP1B TRAF5 FMO4 MKI67 ANKRD35 SLC6A4 GRIN2A RASSF6 ZFC3H1 SPTA1 PRRC2A MUC5B GPR174 PLIN4 CPXM2 YY1AP1 RYBP TBC1D9 AQP7 ADGRL3 KIAA1328 ELAPOR1 LDHA DNAH9 IRAK3 MUC5AC C3orf80 TRIM26 GPR132 TULP3 EPS8 ZPLD1 KLHL11 OR5K2 SMARCA1 KCNC2 OR52M1 PREX2 RYR2 ARPC1B

Column: srep35270-s5.xls-soft_tissue_0_2_hESC-Gene
Caption: Supplementary Table 1-4
Genes (250): OR4C15 SF3B4 DYRK4 GDA OR56B1 UBE4B MYT1 TRPM8 CHI3L1 ARHGAP24 PTPN7 EFNA4 EIF4G3 DNAH9 PLA2G7 PLIN4 ZXDC SCN1A GAS7 GUK1 ABCA7 SLC38A6 MYH13 MYOD1 IZUMO4 TMEM161A SPATA31G1 OR2AG2 PDGFRA ZNF80 EPHA6 SLC25A41 CACNB4 DEAF1 SEL1L OR51G1 OASL KCNA6 FMNL2 ZNF177 KDM2B KLHL20 DHX30 OR10K2 GJB4 VWC2L RRP8 OR10R2 MMP13 DNAH8 GRHL3 GCOM1 MUC5AC GRIN2A ADCY9 PPL TNNT3 USP7 GPI TBKBP1 ARID1B ZFP30 NCOR1 DNAJC11 LRP5 NPBWR2 SHB GCM1 ASPN KCNH1 TSC2 FKBP8 SNRPA1 RHPN2 UBQLNL MS4A14 KATNA1 VPS35L HAUS6 COLEC11 TAF1L PTPDC1 VPS13D PNPLA7 HIBCH ECSIT C3 KEAP1 NOS1 NXPH2 GGA1 SLC22A24 CNR1 SI AQP7 TLE1 ABCA2 OR5K2 PRAM1 MUC16 RGL3 CFAP95 SPDEF MUC5B GCNT1 KDM4B C11orf24 UNC13C C1orf210 ZFR2 LCE1F NUP98 C1orf94 GALNT3 HOXC12 SMARCD1 POLD3 SHANK3 CGGBP1 TCF20 GLOD4 ZBTB32 RTP3 POLR3C LYZ SIX6 DCLK3 NPRL2 TSSK6 ITPR3 CSMD2 PARP14 RDX ZFP37 IRAG1 LRFN4 RPH3A TBX6 ESR2 TNRC6A ASH1L FEN1 DSCAML1 DEPDC5 SLC41A3 ABT1 FCGBP PADI3 ZMYND19 PAQR7 B3GNT3 SCN1B NPY5R RCN1 XYLB WHRN CSPG4 KRT35 SCNN1G UGT1A4 TMPO TJP2 FMO4 TXNDC11 MACROH2A1 DNAI4 RAB34 TMPRSS6 YY1AP1 APBA1 NCAN PRRC2A TRIP12 ANKRD20A1 MYH4 CGREF1 CEP97 RYR1 CALCA ANKRD35 NAA40 SUSD1 KLHL11 MTMR11 KCNA3 MDGA1 MUC2 WDR87 NLRC3 TTLL12 IFNA2 ZNF729 ANKHD1-EIF4EBP3 TUBGCP6 MOXD1 TRAF7 TOM1 ZPLD1 PKHD1 KIF2C STAB2 KIF18A DZIP1L TMEM201 TLN1 DNAH3 ATP1A4 EPS8L2 FCGR3A FLG2 HPGD TNFSF9 ZNF429 ZP4 SPTA1 DCST1 NBEAL1 CREBBP KIF24 SMARCA5 DEUP1 COPE CLEC4F IL33R KCNC2 ELAPOR1 C19orf38 TRIM26 NDUFS5 PRKN GNE FLG SLC22A15 ZYG11A UMPS OR51G2 MAN1B1 ZNF564 PACSIN2 CHRM1 MLANA DNAH7 EPRS1 TAOK2 IQCB1 COL15A1 CAPN5 DNAH14 FBXO36 KIT

Column: srep35270-s5.xls-stomach_0_3_hESC-Gene
Caption: Supplementary Table 1-4
Genes (1565): ARNT2 NUDT22 ERC2 TSPAN4 DAXX MUC4 P2RX7 UGT1A10 TIMM8B FDPS C8A PASD1 TIMM9 PTPRN PPFIA2 BCL2A1 P2RY6 ITIH3 PRX RHBDL2 HPCA UNC119B H3-3A LPGAT1 STK36 AGMO ATF1 TSPAN1 HTR6 KCNT2 CNTN6 WHRN LIN9 SEMA4G CAMK1 REN SLC43A2 KRT73 PDIK1L LRFN3 NCDN PLEKHF1 ANO7 AOX1 LONRF2 ADGRV1 RFC5 ZNF148 GATC UCKL1 MUC5AC NEK7 ALG8 CNTN4 FOXD3 CLSTN1 CCNC ROBO2 SLC17A6 MYBPHL SPMAP1 KIF18A SERTAD1 IL1RN GORASP1 MC3R DNAH7 NAA35 MAGEC3 CD52 GPR152 ITGB5 TENT5C LRRC40 VANGL1 ADGRF1 MRPL21 OR56B1 KLHL4 RNF187 ZNF704 ELOVL1 HSP90AA1 RBM33 DCAF4L2 VPS37B FLG2 EIF3L POMGNT1 XKR4 OR5K2 AKR1A1 ADAM28 ASRGL1 IL36A RPL11 THAP3 CNGA3 RANBP6 HGFAC EIF2AK3 ELAVL2 ALS2CL ADAMTSL3 MAGEC1 GCK HDAC11 NEK10 OR13C9 NAV3 RNF115 KCNK9 RPTN ZNF436 FMOD NT5C1A DCLRE1B MYH1 GJA9 LMTK2 SCN1A QSOX1 ZNF181 ZNF461 CLN3 OR51A2 TMEM59 KRTAP10-10 MAGEB16 HRH2 RALGAPB PLCZ1 ATXN10 PRXL2B UBQLNL ITPK1 ACVR1B NFX1 FSHR TCHH TCF23 CCR5 CD3D DCAF12L1 USP49 PFN3 GPATCH2L ADAMTS18 TNK2 PPTC7 EPB41L4A VAMP3 CASS4 PAK3 ECHDC2 MARK2 UGT1A9 TOX2 COL11A2 KLHL13 OR51B4 OR10X1 ZNF98 C1orf162 HHATL MECOM MRPS9 GPR157 ANKRD18B ANXA1 GPR101 ACTG2 ZNF90 H2AC11 CYP4B1 MAP2K1 TLN1 RGS2 MICALL1 EPHA2 MRPL50 FAIM2 SYDE2 LRRC46 LPAR4 TUSC3 CCDC102B FMNL1 RAB11FIP4 SRCIN1 WTIP KHDRBS3 MPL CAPN2 TEKT3 SPEF2 ITGB8 OR5D14 ARHGAP31 F8 AKT1 CD1E CPLANE1 CLCN6 OR2W1 SALL4 UROD MIXL1 DET1 ADARB1 CCDC125 CPNE4 PCDH9 ITPR3 IGSF1 OR6K6 TIMMDC1 GIMAP6 IGSF21 RNASEK SYT6 VMO1 BMP6 DYSF ANKRD35 MITF PRR5-ARHGAP8 TMEM205 ZFP3 SLC50A1 WDR74 DMXL2 TBXA2R HK2 NOMO2 DYRK3 EEF2 MYF5 GABRA3 SOX1 IFTAP CREBZF SYPL2 CYP8B1 ZFP37 SRGAP3 CCSAP CEP97 CYP2A7 PLEKHA6 TRIM67 CTPS1 ZNF565 ADAT1 NOTCH4 ETV4 APH1A UHRF1 GPR137 TEX12 PCDH11X SLC24A4 PARP11 SLC25A39 TSHZ2 SPRR2A LEFTY2 VWA3B SGPP1 CHRDL2 TRIM34 SLC25A23 VWC2 DNAJC8 MGAT4C ERBB3 DLC1 EPHA8 THEM4 SCN2A KCNC1 HSD17B1 CCDC42 ZNF345 RNF11 ESRRG HEYL CTR9 RHBDL1 ARHGAP23 UGT1A8 CRB1 UNC5C RFLNA AR HRAS MMP17 TRIM16 KRTAP9-2 THBS3 ETNK2 BEST4 SACK1D BEND2 CAMTA1 TOPORS EGFLAM TPM3 UBE2R2 UNC5D RARG RRAGC GAST ATP1A1 H1-0 PCDHA4 RARA CD96 ABTB3 CDC42BPG CDK10 SFT2D2 ZNF644 TAF13 KCNG4 MYOM3 IDO2 KCNH4 ARTN SGK1 CLEC4D TRIM64C BMP1 TCHHL1 RASGRP4 NID1 SLC45A1 TECRL CDH1 ZNF737 CMC1 GRHL3 BRPF1 TCEANC2 QNG1 KANK3 RAG1 C1orf21 ICAM4 MARCHF5 CORO2A DDAH1 TAL1 BCL2L14 TBXT ZNF177 RPS6KA1 TUBA1A TTLL10 CELSR2 NEK9 KPLCE ADAD2 NXNL2 SCN4B UBE2Z SKOR1 NFKBIE GOLGB1 PLA2G2D KIF2B GRM2 WNK2 INAVA CSK QPRT SLC4A1 PIGV CSMD2 FAM110C TYROBP RANBP2 CTNNB1 PRPF38A TRAPPC3 SLC41A3 INSR LYPD6 FCGR1A RCCD1 WASHC3 ASB7 SRRT CCL25 RNF208 BORCS5 TSSK3 GRK7 FADD SMARCA1 OSBPL2 SELP PPIAL4G STYK1 POLR2F MRPL41 SMPDL3B SIDT1 DRD3 CWH43 ARID1A LRRK2 ZNF607 OR13J1 HES7 PAM16 SLAMF6 RTL9 TSPAN2 TGFBR3 GIPC2 DZIP1 TSPAN19 TMEM59L CHMP5 POU1F1 TRIM22 EVI2B GPR179 ARHGAP17 DLL3 HEMK1 APOB MUSK UBA52 PARP3 KTI12 KIAA2013 KLHDC4 HSD17B3 ARHGAP36 OR10J5 RAB7A SELENOV SNAPC3 STAB1 H2AC15 RBM4B NCAPD2 NAT8 MZT2A ACMSD GNAT2 ATP5PB CSMD3 PABPC5 ILF2 FMN2 SLC16A8 TMEFF1 SCN11A KLF9 SERPINA1 RPN1 TIE1 ZNF30 GUCY2D TRPC6 UBE3B CDK11A FMR1 ZNF536 RAP1A KLHL34 PCDHB3 CD163 VGLL3 SERGEF DNALI1 GLIPR2 OSBPL6 KCNQ2 OPLAH OR5T3 EPHB2 EPS15 TRIM27 HS3ST4 ATP11C ERI2 EN1 OVGP1 GDNF SFRP4 RHCE USF2 GNAI3 STARD3 KLF12 MUC1 CHID1 C9orf152 MYCBP2 ATP2B4 ADAMTS17 CCDC150 PCDHA12 SLIT3 JTB GYPA S100A2 PDZRN4 TAF12 GPT2 KCNH8 BBX SPTY2D1 COQ8A ATP6V0B CATSPER4 PAQR7 TNFRSF13B GHSR ICAM5 DISP3 ZIC2 MSR1 BCAS2 ELF4 VPS13D CDC6 SLC5A6 TINAGL1 TPM2 ARMC3 TNFRSF1B NTS POP4 CATSPERG NKAIN1 PAX7 UGGT2 RNF181 KCTD3 ABLIM1 DCAF10 OR8H3 ACVR2B RYR2 LINGO2 LCT GNG10 ANKS1A PRDM4 DCST2 PRPF6 CRISPLD1 PDCD1LG2 NEGR1 TMEM102 SLC25A3 NINL TRIM45 AGTRAP POFUT3 OR51A7 DNAAF1 ZNF568 ATP6V1E2 SPRR2F XIRP2 DNAH9 OR52B2 ACOT4 FAM234A SLC8A1 CDCP2 U2AF1L4 CUL9 MKRN1 FNDC5 KIAA0319L TENT5B KIRREL1 ANKS1B NDST2 ARMCX3 LAMA3 ACSM2A TMEM147 MED20 SNAP47 GIMAP1 ZNF253 VDAC1 NAP1L3 LAMA1 CARHSP1 ZSCAN10 XAB2 ISCU CDC42 SLC27A3 CER1 HIPK4 CHRNB2 RIMS3 ADRA1A AGBL4 MYH15 RBM43 DLG4 BNC1 MARK1 CCDC24 EFCAB7 DEDD GLP2R ALDH1L2 FCHO1 TMEM222 PLA2G5 GFI1 MGLL CYB561D1 SLC17A9 CLPP SLC13A2 USP22 DNAJC16 FRMD3 CYFIP2 MAD2L2 RFFL PNMT FASTK DNAH14 PARD6B CNKSR2 DZIP1L FUCA1 CLPS SFMBT1 ZNF426 FBLN2 USH2A PHLDA1 TSNAXIP1 C3orf38 YWHAZ PRR5 DNAJC25 GRIN3A COX7A1 RRP8 DHX58 TMEM9 UVRAG GRM5 ACSM5 MARCKSL1 IQCN LDLRAP1 OR5AK2 ZC3H8 ZNF429 C9orf40 CCK UBE2Q1 TMEM54 KDM4D SEMA5A SLC3A2 PRDX1 USP42 CSF2RB MS4A14 KRTAP3-2 DNAJC10 DPM3 MAGI3 EXOSC10 IFI16 NCKAP5 KIAA0825 CLCA4 CCL11 CD247 HOXD10 SPRR4 DNER ACP5 PDLIM4 SH2B3 CTTN GUCA2A OR13C8 DEFB116 LRRIQ3 EFNA4 ANKRD42 SPRR2D CGN GNL3L TUFT1 PPP3R1 RPL31 TROAP HIF1AN PHETA2 LGALS9B PER2 SPATC1 HES3 CDCP1 PSMD10 RPA2 NUAK2 GPR25 WDR87 MEIS1 RSPH9 CADM1 IGSF10 DDI1 PIRT TICAM1 TMEM200B ADIPOR1 RHBDL3 SYT4 TXNDC12 OR2AG2 FAM3D ST3GAL2 NR0B2 TAF1L RSAD2 C1orf210 KRTAP5-6 ENTPD6 UCHL5 FLOT2 LEF1 TEX13B ZFYVE9 SPAG16 UBQLN3 CHL1 SESN2 SH2D3A MYRIP LPA TPRG1L ANKRD34A ATP8B2 ECE1 RPS6KA6 GPX2 NAGS BAZ1B TMEM219 HRG CLSTN2 CCDC28B TTC22 CORO2B AGBL1 KLHL1 BEST3 SH3BP4 RBFOX1 SSU72 ZRANB2 CDC37 CSF1 ZNF559 OR5T2 HPCAL4 MYO18A CCDC17 DUSP8 TMEM234 GPC5 TNR ZNF560 TNFRSF1A PCDHA10 ZC3H18 DAPK3 TAL2 ARFIP2 RNF2 ATP8B4 ACTRT1 PXDN SGCA PTPDC1 DRC4 A2M PTPRZ1 CDA USP21 LRP8 TSSK6 ERBB2 UBXN4 S100A10 SELENON FABP3 MBD3L3 ZNF567 PLIN4 ANGPTL4 SCN9A LINGO4 LAPTM5 RSAD1 CHDH NALF1 MYH13 CFH AFF3 EDNRB IFNA6 ZNF556 CCDC34 CLIP1 LARP6 VWC2L CHRNA4 JOSD1 USP44 OR5L2 GMCL1 CASP1 STRIP1 HTR1B STARD8 LTBP4 RND2 TAX1BP1 ADCK1 WNT3A ZNF93 ADAM15 PLXND1 EFNB3 SLX4 OR2S2 NMNAT2 CCDC18 EFNA2 ZNG1F MNS1 KCNA4 NAP1L1 PANK4 RIN3 FREY1 ASGR2 SLC45A2 CYLC1 KHDRBS1 MPP2 C1QA C1QTNF6 TYW3 MSTO1 OMG BLOC1S1 MRPL16 BAG1 FHL3 NRXN3 OR52A1 SERPINA3 GALE INKA2 QTRT1 TDRD10 ZNF254 CYP11A1 CYP2R1 SPRR1B ANKRD28 CKS2 CTNNBIP1 EPHX4 SCN3A JAG1 PACRGL SREK1IP1 CELA3A CROCC ZCCHC13 ZAP70 CDCA8 SYT1 FGF19 FBXL19 AIM2 HIVEP3 LTBP1 FAM8A1 PPP3R2 FIGLA TBX18 PCDH20 TUFM DMAP1 DST S100A5 SOCS5 ELAVL3 CEP170 SMG1 MARCHF4 CEP85 DDX43 OR10K2 OR5D13 WDR59 NIBAN1 CYB5D2 DOCK6 KRTAP5-1 CCL7 SUPT7L FCRLA HP1BP3 SGCZ YRDC TMPRSS11F ZBTB20 PRB3 MEAF6 C2CD3 DDX20 MAP3K14 GALNT9 MYT1 ARAP3 C1orf146 TMC5 PRELID3B TRIM11 SCAMP3 FAM81B ABCA12 MUC5B TMEM52 ACTN2 CERK ALDH2 BTBD10 PLEKHH2 ZNF697 MYH9 SIK3 CUX2 PIK3R3 DEUP1 ANO9 CNBD1 TRIM6 LRRC58 KANK4 ZNF75A COL11A1 GGPS1 COG5 ENDOU DPH2 RFC4 NRG3 OR2AT4 PEX10 OR9I1 F10 SLC25A42 CHD2 UGT3A1 SPRED2 KDM4C KCNK13 ZC3H11D KHDC1 NUP153 BUB1 C1orf50 FUT7 SUN2 CNTN5 PRPF38B HRNR CDH12 SOCS7 VEGFC SLFN12L NR3C1 PPM1J SPAG8 GPR3 CCDC27 VPS45 CACHD1 VPS52 DBX1 KHDRBS2 EYS TBKBP1 SBF1 ZNF133 EIF4G3 WDR83 AQP10 CD209 CRYBG2 LBR TRAK1 KCNK4 SLC22A6 LRRC56 CLEC2D EFHD2 ZNF492 RPL7 ADGRG4 KLHL17 NRG1 MMEL1 DCDC1 ZNF266 UBE4B ZCCHC14 ZNF684 TADA2A ADAM10 PSMD7 GKN1 PRELP LGMN NDUFA11 RNF38 TELO2 IGFBP4 NECAB1 ARK2C PBXIP1 BRD10 ZCCHC17 TM6SF2 UTP11 NPR2 S100A14 SLC22A24 TAF4 ITGA4 ARMC9 SLC5A4 C11orf87 TNNI3K SHC1 SMAD4 CLDN25 CLNS1A ANO3 MYO1F MAPK8IP3 TAF15 SGIP1 SIGMAR1 RAN DYNC1LI1 THAP10 LCE3E GSTM5 GRIA4 OR5M3 BOC UPF1 TIMM29 CEP15 NIPAL3 ANKS6 COL9A2 BAP1 DHRS3 FAM194C ACTL9 GRIA1 ARHGEF6 EBF1 SIPA1L2 TRH IGFN1 IRF7 ARHGEF17 HMCN1 LRBA E2F2 GMFG R3HDML CTU2 RTL3 ZNF521 BMPR2 B3GNT2 TRPM5 IFI44L ASH1L EFCAB6 RHBDF1 TMEM69 GRM7 ERBB4 AQP7 MACF1 ENTREP3 ZNF514 ANKRD18A IMPG2 LRP5 OR52H1 PCDHA9 TULP4 ZDHHC3 CNIH4 TRIM63 NHLH2 OR51B2 MGAT5 SPTA1 ABCA2 AADACL3 CDH9 BTF3L4 ACSL1 PITHD1 KRTAP4-1 SYNDIG1 GKAP1 MPP4 TBL2 ARMCX1 HDAC6 GNL2 ARHGEF16 GOLGA7 ANK1 LSR PLOD1 RRM2 EFNA1 CELA2B BAG2 ROPN1 PDE2A PTGR1 HMOX2 NEUROG3 PCYT1A LRRC1 HEPH CNGA2 NCAN H3C13 EPS8L3 TRHDE CHRM1 ANP32E RER1 PSMB9 NEUROD1 ADORA1 RPL23A PSMA5 EPHA10 PTP4A2 PLCD3 KRTAP17-1 UNC119 UGT1A6 GRID1 MPDZ GARIN4 ST6GAL2 OR52J3 TMED1 BOLA1 MAP2K7 OR1F1 TYR MRPL37 ARFGAP1 FBXO6 CSKMT ADGRL2 CD1A TNN ZNF714 GREM2 PARVA AARS2 UGT1A7 OR6Q1 ZNF260 CFAP95 SNCAIP SF3A2 EFTUD2 ABHD6 OSBPL10 ACBD4 TGFBR2 PHGDH DNAH11 MATK MAMDC2 LDAF1 DDOST H2BC26 LIG3 AGPS PSMC1 RNF112 PIK3C2B ESF1 NELL1 PRB4 SLC22A13 OR56A4 CYP4X1 GPRC5A IMMP2L TOR3A ZNF790 TBC1D15 PGR SPRR2E HECW2 TMEM47 CCL8 PHLDB2 CFAP276 OR52E8 ATP5MC2 ARHGAP29 ZNF804B LDLRAD1 POM121 LMOD1 EDN2 OR8I2 ADGRD1 ALDH4A1 PRPH2 COL4A1 ATP6AP1 THOC7 KLHL21 TMED2 NMB HAO2 PLK3 PIP5K1A ZNF566 GJC2 ADH7 CYP4A22 ESR2 HDAC1 TIMM44 RLBP1 CCDC30 OSBPL9 CCDC191 GSDMA SMC1B WDR48 YIF1B CAP1 ARID1B GDF5 MAST3 ZNF875 LRRC7 CEP57 SIKE1 ARHGAP28 FMO2 GPATCH3 GSTM3 TAFA2 RCE1 USP51 MKNK1 MAP7D1 NAALADL2 SMYD2 TGFBI ENDOD1 KCNJ4 B3GAT3 IFI30 GOLT1A SLC13A5 IGF2R REXO2 CD163L1 PLEKHG7 GJA8 PARD6A S100A9 CDRT15 OR6N2 HAPLN3 CERT1 DMD HSD3B2 PCGF2 CD101 COL24A1 OR4D6 RIT2 S100A6 CD40LG SLC6A9 KIF27 C1R IFNA2 DACH2 UNG EXTL1 TFAP2A HCN4 ACR HNRNPR F11 SNX27 STAT3 UTRN ZNF558 KLRG1 SLC2A3 NPPB MBD3L1 LRG1 IQGAP1 PUM1 DYNC2H1 PRKN TDRD1 SSH2 SCO1 ADGRB3 RAB4B NPFF TIPE2 OR51D1 PTPRD ZNF793 SYNC OR4C15 OR8J3 APLF P4HA2 SKIC8 SNRPA EDA2R NOL6 S100A7 RIMS1 SYN2 MMP16 WDR72 JMJD4 ARHGEF10L FAABTP ANGPTL3 NCOA4 SPAG17 ZMYND12 SUGP1 ACOT7 KCNK6 TRPA1 RTN1 CCDC54 ITK IL36B TNFAIP2 HK3 ARHGAP8 NLRP1 PTPRG YTHDF2 NDUFB6 KRTAP9-4 MAGI2 PDGFD MAGOH UQCRH ARL6IP6 MRPS15 PRODH2 MYT1L STIL IFNE RPS6 PLXDC1 SEMA6B CCR4 CNIH3 RAF1 CEBPG ANKRD36 WSCD2 B4GALT4 ZNF85 TOMM20L GNAS ZNF653 OSTF1 CNP GABBR1 ICMT OR5A2 CCL27 NEK11 SPAG7 DCTN6 ZNF99 H2BC9 C1QL1 HBM FAAH ADGRL4 INSM1 ROCK1 MGST3 FAAP20 TSPAN16 MAGEB10 CNTNAP4 CREB3L4 KHDC1L POF1B RCC2 CD1B AP4B1 OR2F1 CENPF CNTN1 KRT16 LACRT LCE3D PSD4 TTC14 ADAMTS19 PRDM14 FOXD2 RILP RPS19BP1 FIBIN PTPN7 HOATZ GTF2F1 PGLYRP4 RPS27 WDR26 LRRC52 PIGW NRDC DAP3 WDR6 TXNDC8 TAMALIN ABCA7 SLC26A6 SPTB OTOGL ZNF571 CDC20 OTP LYSMD1 SESTD1 UCK2 TBX21 MTMR14 CSDE1 VPS72 CLK3 FUT4 FBN1 ORM1 SEMA5B TOX WBP2NL CFHR3 NIT1 DYNLT4 CPS1 MC1R MRPL55 ZNF626 GDAP2 KRT12 SLC12A9 ATM OLR1 PDHA2 FYB2 SH3GLB1 CYP11B1 ALG6 OR4A5 CNR2 PPT1 RAB13 CYP2A6 KCTD18 GPBP1L1 PCDHB1 EYA1 IL16 ZNF208 MTAP EEIG2 TTYH3 CDH2 MAP2K4 CLVS1 WDR11 DPYS SIPA1L3 CTNND2 IL4 PREB MTMR11 TDRD6 ZNF311 ADCY5 SCN10A ATP2B2 SLC5A1 EXT2 MYLK TIMP4 LRP4 RNF185 TP63 RBP7 C1QB TSHZ3 CPT1A HTR1E NECTIN3 AMIGO1 SCN5A PCDHA3 PLA2G2F TRIT1 TREX1
